Paper: PMC8903571
Gene lists read by software from the paper's tables and supplementary files (Rummagene). Names were converted to human gene symbols, whatever the organism studied; row order is not kept.

Column: 12864_2022_8377_MOESM9_ESM.xlsx-miRNA-target_enrichment-Supplementary_Table_S8_Downregulated_miRNAs
Caption: phosphatase and tensin homolog (PTEN) gene was targeted by 6 downregulated miRNAs (Supplementary Table S**8**)  Additional file 9: Supplementary Table S8. miRNA-target enrichment and network analysis of downregulated miRNAs
Genes (213): ABCE1 ADAM12 AFF4 AFTPH AGAP1 AKT2 AKT3 AMER1 AMFR ANKRD52 ASXL2 BACE1 BAG2 BBC3 BCL2 BCL2L11 BMPR2 BTBD3 BTG2 C1QTNF6 C21orf91 CALM3 CAND1 CASP8 CBX2 CBX6 CCDC117 CCNA2 CCND2 CCNG1 CCNT2 CD276 CDC23 CDC42 CDC42SE1 CDK6 CNBP COL10A1 COL3A1 COL4A1 COL4A2 COL5A2 COLEC10 COMMD2 COX7A2L CPEB4 CRYBG1 CSRNP2 CTC1 CTNNBIP1 DDX6 DENND6A DICER1 DNMT1 DNMT3A DNMT3B DOT1L DSC2 DUSP2 DYNLT1 EDC3 EEIG2 EMP1 ENPP2 ENTPD1 EPHX2 EREG FAM193A FAM53C FBN1 FBRS FEM1B FGA FGB FGG FJX1 FMNL3 FOS FRK FSCN1 G3BP2 GARIN1A GAS2L3 GLDN GLRX3 GOLGA7 GSK3B GSKIP HDGF HECW1 HMGCR HNRNPF HUWE1 ID3 IFRD1 IMPDH1 INSIG1 ISG20L2 ITGA6 ITGB1 KCTD15 KDM6B KLHDC3 LAMC2 LBR LDLR LIMS1 LONRF1 LOX LRIG3 MAPKBP1 MAZ MCL1 MDM2 METTL15 MIDEAS MIGA2 MMP2 MORF4L1 MORF4L2 MRM3 MRPS14 MXD1 MYCN NAA40 NASP NCOA3 NEDD9 NKIRAS2 NOTCH2 NRBP1 NUFIP2 NUS1 ODAPH OTUD4 P3H1 PDGFRB PER1 PHACTR2 PHLPP2 PIGS PLAG1 PPP1R13B PPT1 PPY PRY PRY2 PSAP PTEN PTP4A1 QKI QTMAN R3HDM4 RAB11FIP1 RAB40C RAB8B RAET1L RAN RAP1B REL RESF1 REST RHBDD1 RIOK3 RNF138 RPL22 RTL6 SAMTOR SEC31A SERPINH1 SGK1 SH3GLB1 SLC16A1 SLC29A2 SLC2A14 SLC30A10 SNX24 SP1 SPARC SPRTN SRSF7 SURF2 TDG TESPA1 TET1 TET2 TET3 TGIF2 TMEM237 TMTC1 TMTC3 TNFAIP3 TNRC18 TPT1 TRAM2 TRIM2 TRIM72 TUBB2A UBE2Q1 ULBP2 VEGFA VHL WDR26 WWTR1 YAE1 YY2 ZBTB34 ZBTB5 ZFP91 ZFPM1 ZNF148 ZNF286A ZNF850

Column: 12864_2022_8377_MOESM8_ESM.xlsx-miRNA-target_enrichment-Supplementary_Table_S7_Upregulated_miRNAs
Caption: were significantly targeted by two or more altered miRNAs (FDR < 0.05, Supplementary Table S**7**)  Additional file 8: Supplementary Table S7. miRNA-target enrichment and network analysis of upregulated miRNAs
Genes (78): ABCB1 ALMS1 ANKRD28 ATP13A3 BAG2 BTN3A3 CAPRIN1 CD47 CDK6 CDKN1A CEP97 CYBRD1 E2F1 E2F2 EGFR ERBB2 ETNK1 FIGN FKBP5 FOXO1 FOXO3 FRAT2 FUBP1 GXYLT2 HIF1A HMGB1 HSPA1B HYCC2 IGF1R IL6 IRAK1 LIN7C MEF2C MKNK2 MSH6 MYO6 NFIA NFKB1 PARP1 PCBP1 PIK3C2A PPARA PPWD1 PTEN PTPDC1 RASEF REST RHOB RMND5A RRAS2 SCD SECISBP2L SERBP1 SFXN1 SIRT1 SLC7A5 SNX24 SOCS1 SP1 SPG11 SPPL2A SRSF7 STAT3 TGFB2 TGFBR2 TIAM1 TLR4 TRAPPC2 TRIM59 TTC33 TWF1 UBR5 USP48 ZBTB20 ZEB1 ZNF217 ZNF292 ZNF460
